Source: Rummagene, which extracts columns of genes from supplementary tables. Genes are given as human symbols even where the study used another organism, and not in the table's order.

Genes (6): C2, C3, C4A, C5, C6, C7
Column: 12863_2017_563_MOESM1_ESM.xlsx-Sheet1-Unnamed_9
Caption: In this study, a set of 562 naked barley accessions were collected worldwide (Fig. **1**)  Accession information of 562 hulless barley accessions in the present study. (XLSX 57 kb)

Paper: PMC5717800
